Paper: PMC10154195
Gene lists read by software from the paper's tables and supplementary files (Rummagene). Names were converted to human gene symbols, whatever the organism studied; row order is not kept.

Column: 43587_2022_Article_182.nxml--Gene; 43587_2022_182_MOESM2_ESM.xlsx-Table_1-Gene
Caption: five genes associated with at least one survival outcome at exome-wide significance (P < 4.**1**)  Survival analysis results for genes that exceeded exome-wide significance in at least one of the six survival phenotypes analyzed in the present study in either the discovery or the discovery plus replication (combined) cohortBRCA2BRCA1TET2ATMPPM1DDEDD2
Genes (6): DEDD2 PPM1D TET2 BRCA2 BRCA1 ATM

Column: 43587_2022_182_MOESM2_ESM.xlsx-ST6_GWAS_SNPs_survival-Unnamed_1
Caption: five genes associated with at least one survival outcome at exome-wide significance (P < 4.**1**)  Supplementary Table 1. Supplementary Tables 1–8
Genes (12): SEMA6D HLA-DQA1 APOE LPL LDLR HTT IP6K1 KCNK3 HP MAGI3 LPA EPHX2

Column: 43587_2022_182_MOESM2_ESM.xlsx-ST7_GWAS_genes_PTV_survival-Supplementary_Table_7_Gene_PTV_burden_survival_analysis_results_at_23_known_ageing-associated_loci
Caption: five genes associated with at least one survival outcome at exome-wide significance (P < 4.**1**)  Supplementary Table 1. Supplementary Tables 1–8
Genes (23): CHRNA5 PSRC1 CELSR2 ATXN2 CDKN2B EPHX2 FES KCNK3 FURIN APOE MAGI3 IP6K1 SH2B3 LPA HP CHRNA3 HLA-DQA1 LPL MICB MICA LDLR HTT SEMA6D
